Paper: PMC10342686
Source: Rummagene, which extracts columns of genes from supplementary tables. Genes are given as human symbols even where the study used another organism, and not in the table's order.

Column: ijms-24-11168.pdf-3-Unnamed_0
Genes (15): AAK1, BET1L, CDC42BPA, CDK11B, CLASRP, CTDP1, DDX52, EPB41L3, GPRC5C, HNRNPM, MIDEAS, SLC26A6, SRCIN1, ZMYND8, ZNF446

Column: ijms-24-11168.pdf-3-Unnamed_2
Genes (12): ANKS6, BAG6, BSG, CLN6, CUL4A, DDB2, DDX46, DLG1, EEF1D, EFR3A, EIF4G3, EIF5B

Column: ijms-24-11168.pdf-3-Unnamed_6
Genes (10): EPB41L1, F11R, GPALPP1, GPRC5C, HDLBP, HNRNPM, HNRNPUL1, HSPH1, IQSEC1, WASHC2C

Column: ijms-24-11168.pdf-3-Unnamed_12
Genes (13): RBM15, RPUSD2, SCRIB, SLC4A1AP, SMARCA2, SPAG9, SPTAN1, SYNE1, USP36, VGLL4, VPS11, ZCCHC17, ZSCAN29
